Source: Rummagene, which extracts columns of genes from supplementary tables. Genes are given as human symbols even where the study used another organism, and not in the table's order.

Genes (8): ANKK1 APOE BDNF COMT DRD2 HTR2A MTHFR SLC6A4
Column: v1.xml-Table_2-Gene_Symbol; v1.xml-Table_3-Gene_Symbol

Paper: PMC10131135
